Paper: PMC11949978
Source: Rummagene, which extracts columns of genes from supplementary tables. Genes are given as human symbols even where the study used another organism, and not in the table's order.

Column: fcimb-15-1560250.nxml-Table_1-Host_factors
Genes (12): ANP32A ARNT CHD6 HAX1 HDAC6 IRF3 NUCLEOLIN PKM RTRAF SAMHD1 SNX2 UBA52
